Paper: PMC12698700
Source: Rummagene, which extracts columns of genes from supplementary tables. Genes are given as human symbols even where the study used another organism, and not in the table's order.

Column: 41467_2025_66789_MOESM7_ESM.xlsx-Fig_3B-Unnamed_1
Genes (340): RBM39 ACSL3 HHIPL1 AGO4 MRPL13 TULP3 PHF5A IL17RD KLF12 PIP4P2 SMIM13 ZNF493 DR1 WDR7 UPF1 LTO1 DIXDC1 ATE1 HAUS3 ATF7IP HNRNPDL TGFBI ARHGEF3 COA1 NOS1AP TOLLIP MRAS MAPK1 SNX14 NDE1 PUM2 PIK3CB EID2B SPECC1L D2HGDH MGST1 PAG1 PAFAH1B1 OSBPL7 ARHGAP26 CDK6 PRPF3 GTF3C4 C8orf33 SLC38A12 RPS6KA3 WSB1 RGP1 CLIC1 TMEM259 RUSC2 RGPD8 MPP3 MFAP3L MTPN TMEM183A UBALD1 CERK OSBPL8 AHR SEC62 VARS1 GSR HYCC1 GEMIN4 SNX8 MRPL1 ZNF83 TTC28 TSPYL2 ZBED1 MET OVCA2 LIMS1 RPS3A MAPK8IP3 FAAP100 SLC75A1 NOTCH2NLA TP53 ORC6 ETV5 PTP4A1 MPHOSPH6 SLC45A4 PRKAR2A NEK7 EHD4 PEDS1 SSH2 FAM76B LPP CLUH C3orf62 ACTR2 REST SF3A1 UBFD1 CTSA ANXA1 IPO4 FMNL3 YTHDF3 SSB TFAM TAOK1 UBA1 SLC25A29 SPRING1 KRT80 PDLIM5 NOTCH2 PPP1R2 GGA1 MYH14 TUBG2 BTNL9 GTF2IRD2 AHCY TRABD CBARP SELENOT CLEC2D XKR8 MTA1 RBSN SERPINB1 SYTL1 TNFAIP2 PGAM5 PHYKPL RAB32 PTPN14 SFMBT1 ARID2 RPS5 EFTUD2 JUP FRK ANKFY1 PYGB FAM156A MDM4 BRWD3 CAPN1 AGPAT4 PRKCA PPWD1 STK38L CNOT6 TJP2 AFF4 KMT5C WBP2 ZNF473 ADAMTS10 ARHGAP42 MCM2 PIGB SND1 TMEM38B SUPT20H CUL7 INO80B AHCYL1 NAIP TRAF1 NHLRC3 EIF3CL UBASH3B ARHGEF18 EPHA2 ANKRD44 DOCK4 SIRAL2 EPM2AIP1 DENND2A ZNF646 NAA50 MATCAP1 CORO1C LATS1 PPIG NT5C3A FBXO31 ZNF550 NSD1 AP1B1 KDM5C POLR2M STRN CEP120 DBT BCORL1 IGF2BP1 ZNF585A ZNF514 TMPO ATR PIDD1 PPP2R1B CDCA7 ZNF425 FAM161A PYGO2 PIGL STT3A NDUFA5 CLIC4 FNBP4 ALG6 PTAR1 RUFY1 NAV1 ANAPC4 SIK2 ARHGAP32 WDR97 PXMP4 PCNP ARNT NR3C1 MST1 NPDC1 SLC67A1 PSME3IP1 RABL2A CYFIP1 MT-ND6 IFT80 ZMAT3 RBM19 PIGQ CSAD NTPCR MAGEF1 FGFRL1 FSAF1 RBL1 STX16 ELOA SYNJ2 CTDSPL2 ZNF589 WDR55 TCOF1 AP2B1 WWTR1 KHDC4 TIGD7 PABPC1L RPS6KA1 GMFB APPBP2 NIPSNAP1 RRM2 AJM1 ZNF117 TIGD1 MIS12 PCSK4 ZNF354B LLGL1 MIB1 ZUP1 CADM2 ARNT2 DGKH CPEB4 VMP1 KIFC2 MRPS25 CUL5 ZNF404 ZNF354A SRSF10 PRKACA MAP3K2 TOMM20 ZNF410 PRPF38B TSPYL4 RBAK-RBAKDN CLASRP VEGFA MAT2B CBR4 SULT1A3 RASSF8 DYNLT2 PAPOLA DCTN1 VWDE PGGHG HSBP1L1 DYNC2H1 ELF1 CAMK1D GATAD1 ESCO1 RAP2A CBFB SLC25A16 UBR1 PSMD2 MAP3K10 BRD8 NPHP3 AGBL2 SORBS2 ZNF75A AKT2 HINFP FBXL8 PIK3R4 DDX55 ACAD11 RSRP1 CTSV VPS37C TARBP1 HSP90B1 SMARCC1 SH3BP4 ASB7 ZYG11B PBRM1 VPS29 CDH3 AARSD1 IARS2 CIRBP CAVIN1 XIAP FEM1B ZBTB41 PCIF1 TRAPPC5 TCERG1 TNPO1
